Paper: PMC6449405 (part 1 of 2)
Source: Rummagene, which extracts columns of genes from supplementary tables. Genes are given as human symbols even where the study used another organism, and not in the table's order.

Column: 41467_2019_9483_MOESM4_ESM.xlsx-Figure_3D-gene_id
Caption: Omnibus accession number GSE106690. Source data for gel images is provided in Supplementary Fig. **11**  Source Data
Genes (1804): AACS AADAT AAR2 AARS1 AASS ABCC4 ABCD1 ABCD3 ABL1 ABR ABRA ACACB ACADSB ACBD6 ACHE ACO1 ACO2 ACP6 ACTA2 ACTN1 ACTN2 ACTR2 ACTR3B ADAMTS1 ADAMTS10 ADAMTS20 ADAMTS3 ADAR ADD2 ADGRA2 ADGRA3 ADGRL2 ADGRL3 ADGRV1 ADK AEBP2 AFG2A AFG3L2 AGA AGAP3 AGGF1 AGO1 AGO2 AHI1 AHNAK2 AHSG AIMP1 AK2 AK3 AKAP11 AKAP6 AKAP7 AKNA AKR1E2 AKTIP ALCAM ALDH4A1 ALDOC ALG10 ALG10B ALG2 ALG8 ALS2 AMMECR1 AMOT AMPD3 ANAPC1 ANAPC4 ANGEL1 ANK3 ANKRA2 ANKRD1 ANKRD17 ANKRD26 ANKRD27 ANKRD46 ANO10 ANO6 ANTXR1 ANXA1 AP1AR AP1M1 AP3B1 APAF1 APBB1 APBB2 APMAP APOB APPL2 ARB2A ARF1 ARFGEF1 ARFIP1 ARHGAP1 ARHGAP18 ARHGAP21 ARHGAP23 ARHGAP24 ARHGAP26 ARHGAP32 ARHGAP42 ARHGAP8 ARHGEF12 ARHGEF3 ARID3B ARID4A ARK2N ARL1 ARL14EP ARL15 ARL4A ARL4C ARL5B ARL6IP6 ARRDC3 ARRDC4 ART5 ASAH1 ASAP1 ASAP2 ASB7 ASPG ASPH ASS1 ASXL2 ASXL3 ATAD2B ATF1 ATF6 ATF7IP ATG4A ATG4C ATG5 ATG7 ATL2 ATP11B ATP6V0E1 ATP6V1A ATP6V1B2 ATP6V1C1 ATP8A1 ATP8A2 ATP9A ATRNL1 ATXN3 ATXN7 ATXN7L1 ATXN7L3B AUTS2 BAG3 BAHD1 BAIAP2 BANP BASP1 BAZ2A BBS4 BBS7 BBS9 BCAS3 BCAS4 BCKDHB BCL10 BCL6 BCR BDH2 BEND3 BICD2 BIRC2 BLOC1S6 BMF BMPER BMS1 BNIP2 BNIP3L BOD1 BORCS5 BPNT2 BRCA2 BRD7 BRI3 BRINP1 BRINP2 BRMS1L BRWD3 BST2 BTAF1 BTBD10 BTD BTG3 BTRC BUD13 BZW2 C11orf58 C12orf75 C12orf76 C19orf12 C1orf105 C1orf174 C6orf89 C8orf33 C8orf82 C9orf72 CA5B CABYR CACNA2D1 CACNB2 CACNB3 CACTIN CADM2 CAMK2D CAMKK2 CAMSAP1 CAND1 CAPN13 CAPN2 CASP7 CAST CBR4 CBX2 CCDC112 CCDC169 CCDC174 CCDC59 CCDC88C CCDC93 CCNG2 CCNH CCNJ CCNK CCNL1 CCSER2 CD2AP CD82 CD83 CDC23 CDC26 CDC42 CDC42BPB CDC42EP4 CDC50A CDC7 CDC73 CDCA2 CDCA7 CDCA7L CDH11 CDH2 CDH8 CDK1 CDK13 CDK2AP1 CDK5R1 CDK5RAP1 CDK5RAP2 CDKAL1 CDPF1 CDS1 CDS2 CEMIP2 CENPC CENPF CENPN CEP135 CEP162 CEP192 CEP57 CEP57L1 CEP63 CEP97 CGGBP1 CGNL1 CHAF1B CHD1L CHD6 CHD7 CHD9 CHMP4C CHN1 CHORDC1 CHRM3 CHST12 CIART CIBAR1 CINP CIT CIZ1 CLCN4 CLDN10 CLDN12 CLDN23 CLDND1 CLEC16A CLIC4 CLIP2 CLK4 CLMB CLN3 CLNS1A CLPB CMAS CMTM6 CMTM8 CNEP1R1 CNIH3 CNKSR3 CNN3 CNOT7 CNP CNTLN CNTN4 CNTN5 CNTNAP2 COA5 COBL COL11A1 COL14A1 COL1A2 COL22A1 COL4A1 COL6A1 COL7A1 COL9A1 COLGALT2 COMMD1 COMMD10 COMMD7 COP1 COPS8 COQ3 CORO6 COX11 COX14 COX7A1 COX7A2L COXFA4L2 CPNE2 CPNE3 CPS1 CRBN CRIP2 CRISPLD1 CRY1 CRY2 CRYBG3 CRYL1 CRYZ CSMD1 CSNK1G3 CSNK2A2 CSRNP2 CSTB CSTF2 CTIF CTNND2 CTTN CTTNBP2 CTTNBP2NL CUEDC1 CUL4B CWC22 CXCL12 CXCR4 CYB5D2 CYBRD1 CYFIP2 CYP2J2 DAAM1 DAD1 DAPK1 DBI DCAKD DCDC1 DCLK1 DCLRE1B DCN DCP2 DCPS DCTD DCTN6 DDX1 DDX10 DDX18 DDX25 DDX47 DDX51 DENND2A DEPDC1B DERA DESI2 DGKB DGKD DGKI DHFR DHRS11 DHRS7B DHX34 DHX35 DHX36 DHX9 DIPK1A DIPK2A DISC1 DKK1 DLG1 DLG2 DLG5 DLL3 DLST DMAC1 DMD DMRTA1 DMXL2 DNAAF10 DNAAF2 DNAH14 DNAJB12 DNAJB6 DNAJC1 DNAJC10 DNAJC13 DNAJC18 DNAJC21 DNAJC9 DNMT3A DOCK1 DOCK11 DOK1 DONSON DPP8 DPY19L1 DPYSL2 DPYSL4 DROSHA DSCC1 DSG2 DST DTD1 DTNB DTWD2 DUSP26 DUSP4 DUT DYNC1H1 DYNC1I1 DYNC2H1 DZIP3 E2F7 EBF4 EBNA1BP2 EBPL ECE1 ECPAS ECT2 EDA2R EDEM1 EDEM3 EDIL3 EEF1A1 EEF1E1 EEF2KMT EFNA2 EFNB3 EGF EGFLAM EGLN3 EGR1 EHBP1 EHMT1 EID1 EIF2AK2 EIF3D EIF3J EIF4E3 EIF4ENIF1 EIF5A2 ELAC2 ELAPOR2 ELMO1 ELMOD3 ELOVL4 ELP1 EMB EMC7 EML4 EMP2 EMP3 ENO1 ENOPH1 ENTPD4 ENTREP1 EOLA2 EOMES EPAS1 EPB41L3 EPC1 EPDR1 EPHA6 EPHA7 EPHB2 EPS15L1 ERBB4 ERCC4 ERG28 ERGIC2 ERMP1 ERRFI1 ESCO1 ESD ESRRG ESYT1 ETS1 EVL EXD2 EXO5 EXOC6 EXOC8 EXOSC1 F2RL2 FABP5 FAF2 FAM107B FAM117B FAM133B FAM167A FAM181B FAM185A FAM193B FAM199X FAM43A FAM91A1 FANCC FAR2 FAT3 FBLN2 FBN2 FBXL17 FBXL22 FBXL3 FBXO11 FBXO21 FBXO28 FBXO31 FBXO33 FBXO38 FBXO7 FBXW11 FCHO2 FCHSD1 FDX1 FEM1B FEN1 FERMT1 FGB FGD4 FGF13 FGF19 FGFR1OP2 FGFRL1 FHIT FHOD1 FIGNL1 FKBP4 FKTN FLT1 FN1 FNDC3A FOS FOXO3 FOXP1 FREM1 FRMD4A FRRS1 FYN FZD1 FZD4 GABARAPL1 GADD45A GALC GALE GALNT11 GALNT12 GALNT13 GALNT17 GALNT7 GAP43 GAPVD1 GAREM2 GATB GBE1 GCA GCFC2 GCLC GCLM GCNT2 GDAP1 GDF11 GDI2 GDPD1 GDPD5 GEMIN8 GGA1 GGACT GGT1 GIGYF2 GINM1 GINS1 GJA1 GK GLI2 GLMN GLRX3 GLRX5 GMFB GMPR GMPS GNA12 GNAI1 GNAL GNAS GNB4 GNL1 GNPDA1 GNPDA2 GOLGA5 GOLGA8B GOLIM4 GOLPH3 GON7 GORASP1 GORASP2 GOT1 GOT2 GPBP1 GPC3 GPC6 GPM6B GPR160 GPX3 GREB1L GRIK2 GRIP1 GRPEL2 GSTO2 GTF2A1 GTF2E2 GTF2H2 GTF3A GTF3C1 GXYLT1 GYG1 GYPC H1-10 H1-2 H2BC21 H4C16 HAAO HACE1 HADH HAPLN1 HAPSTR1 HAS2 HAUS7 HBP1 HBS1L HCCS HCN4 HDAC2 HDAC7 HDAC9 HEATR5A HECA HECTD2 HELLS HELQ HERC2 HERC3 HEXB HGSNAT HHAT HIBADH HIC2 HIF1AN HIF3A HINT3 HIPK3 HMCN1 HMGA1 HMGCR HMGN2 HMOX2 HNRNPA3 HNRNPLL HNRNPU HOMER1 HPF1 HPN HPRT1 HSD17B4 HSD17B7 HSD3B7 HSDL2 HSPA4L HSPBAP1 HSPH1 HTR1B HTRA3 IAH1 IBTK ICE1 ID1 IDE IFT22 IFT43 IFT74 IGFBP3 INKA2 INO80D INTS12 INTS2 INTU IPMK IPO11 IPO5 IQGAP2 IQSEC1 IQSEC2 IRAK1BP1 IRS4 IRX1 ISYNA1 ITGA2B ITGAE ITGB1 ITM2A ITSN2 IVNS1ABP JADE1 JAK1 JAZF1 JCAD JKAMP JMJD1C JPH4 KANSL3 KAZN KBTBD8 KCMF1 KCNAB2 KCNH7 KCNIP2 KCNIP4 KCNJ2 KCNN1 KCNN2 KCNV1 KCP KCTD15 KCTD3 KDELR2 KDF1 KDM4C KDR KIAA1217 KIAA1328 KIAA1549 KIDINS220 KIF12 KIF14 KIF20B KIF21A KIF2C KLC1 KLF13 KLHDC10 KLHL14 KLHL4 KLHL8 KLRG2 KPNA4 KRR1 L1TD1 L3MBTL3 LACC1 LAMA2 LANCL2 LAP3 LARGE1 LARP4B LARP7 LBR LCK LCORL LETM1 LHPP LIMD1 LIMK2 LMAN1 LMNA LMO7 LONP2 LRIG2 LRIG3 LRP1B LRP3 LRRC34 LRRC49 LRRC61 LRRC8B LRSAM1 LSM11 LSM3 LSMEM2 LYPD6B LYRM2 MACF1 MACIR MAD2L1 MAF MAFK MAGOH MAN1A2 MAN2C1 MAP3K7 MAP9 MAPK1IP1L MAPK4 MAPRE2 MARCHF11 MARCHF6 MARVELD1 MAST4 MAT2B MATCAP2 MB21D2 MBOAT1 MCFD2 MCM10 MCM6 MCPH1 MDH1 MDM2 MDM4 MEAF6 MEAK7 MECOM MECR MED17 MED30 MEF2C MEIS2 MEMO1 MEN1 METTL22 MEX3C MFAP3 MFF MFN2 MGAT5 MGST3 MIA3 MICAL2 MICU2 MID1 MINDY3 MINPP1 MIPOL1 MIS18BP1 MITF MKI67 MKRN2 MLH1 MMADHC MMD MMP16 MMP2 MMUT MNT MOBP MOCS1 MOCS2 MORF4L1 MORN2 MOXD1 MPHOSPH6 MPHOSPH8 MPRIP MRPL1 MRPL11 MRPL13 MRPL15 MRPL3 MRPL32 MRPL42 MRPS14 MRPS25 MRPS30 MRPS33 MRPS35 MRS2 MRTFA MSANTD4 MSGN1 MSH2 MSL3 MSRB2 MSRB3 MTAP MTDH MTFR1 MTHFD1L MTMR1 MTRF1 MTRF1L MTRR MVP MYC MYH11 MYL12A MYL2 MYO18B MYO6 MYSM1 N4BP1 NADK2 NAGK NAP1L1 NAP1L3 NARS2 NASP NAT10 NBEAL2 NBPF1 NCBP1 NCOA6 NDC1 NDST2 NDUFA5 NDUFAB1 NDUFAF2 NDUFAF5 NDUFB4 NDUFB9 NDUFV2 NEBL NEDD4 NEIL3 NEK2 NEK4 NENF NES NEURL1B NFATC1 NFKB1 NFU1 NFYB NID1 NINJ1 NIPSNAP3B NIT2 NMT2 NOAZFP NOCT NOLC1 NOP58 NPM1 NPW NPY NR1D2 NR2C1 NR4A1 NR5A2 NRARP NRBF2 NRBP1 NRDE2 NRG1 NRIP1 NRN1 NRXN1 NSG1 NSMAF NSMCE2 NSMCE3 NSMCE4A NSUN4 NTS NUDT12 NUDT7 NUF2 NUMBL NUP214 NUP35 NUP54 NYNRIN OAZ2 OCRL ODF2L ODR4 OGDH OGFOD1 OLFM1 OLFM2 ONECUT1 OPHN1 ORC1 ORC4 ORC5 OSBPL11 OSBPL3 OSBPL7 OSBPL8 OSER1 OSTC OSTF1 OSTM1 OTUD4 OTX1 OVOL2 OXNAD1 PABIR3 PACRGL PACS1 PAFAH2 PAIP1 PALLD PALM2AKAP2 PAMR1 PAPOLA PAPOLG PAQR3 PARD3 PARD6G PARN PARP1 PARP11 PATL1 PBDC1 PBX1 PCDH10 PCDH11X PCDH17 PCDH18 PCDH7 PCDH8 PCED1B PCIF1 PCMTD1 PCNX1 PCNX2 PCNX3 PDCD2 PDCD6IP PDCL3 PDE4D PDE5A PDGFRA PDLIM1 PDP1 PDS5B PDSS1 PDZRN3 PEBP1 PERP PEX10 PEX14 PFDN1 PFKFB2 PFN2 PGBD5 PGM1 PGM3 PGRMC2 PHACTR1 PHF14 PHF20L1 PHF3 PHGDH PHLDB1 PHTF2 PHYKPL PIBF1 PICK1 PIGA PIGG PIGK PIK3C3 PIK3CD PIK3R1 PIK3R4 PIK3R5 PITPNC1 PITRM1 PITX2 PJA2 PKD2 PKM PKNOX1 PLAAT1 PLAG1 PLAT PLCG2 PLCL2 PLCXD1 PLD1 PLEKHA8 PLEKHB2 PLEKHG4B PLEKHG5 PLPP2 PLPPR4 PLS1 PLXDC2 PLXNA1 PMAIP1 PMP22 PNPLA4 PNPT1 POC1B POC5 PODXL PODXL2 POLE4 POLH POLI POLQ POLR1E POLR1F POLR2B POLR2L POLR2M POLR3B POP1 POSTN POT1 POU3F1 PPA1 PPCDC PPDPF PPFIA1 PPFIA4 PPIB PPID PPIL3 PPM1H PPM1K PPP1R12C PPP1R17 PPP1R3A PPP2R2D PPP2R3A PPP4R1 PPP4R4 PPP6R3 PPT1 PRDM11 PRDM14 PRDM2 PRDX4 PREP PREX1 PRICKLE1 PRIMPOL PRKAG2 PRKAR1A PRKCD PRKCE PRKCH PRKD1 PRKDC PRMT2 PRMT3 PRMT7 PROS1 PROSER1 PRPF18 PRPSAP1 PRRC1 PRRC2C PRRG1 PRRT4 PRSS35 PSAT1 PSD3 PSEN1 PSEN2 PSMA1 PSMB7 PSMG1 PSMG2 PSMG4 PTCD2 PTDSS1 PTPA PTPDC1 PTPN11 PTPN5 PTPRD PTPRF PTPRG PTS PUDP PUM2 PUM3 PWP1 PXDN PXN PYGB PYGL QARS1 QKI RAB11A RAB11FIP4 RAB14 RAB20 RAB39A RAB3B RAB5IF RABGAP1L RAD23B RAD50 RAI1 RAI14 RALA RALGAPA2 RALYL RANBP2 RANBP9 RAP1GAP RAP2B RAPGEF2 RAPGEF6 RARB RASAL2 RASEF RASGEF1A RASL11B RASSF5 RBBP6 RBFOX3 RBM10 RBM15B RBM19 RBM20 RBM38 RBMXL1 RBX1 RCAN1 RCC1L RCSD1 RDH10 RDH14 RECQL RELL1 RELT REPS2 RETREG1 REV1 REXO5 RFC3 RFLNB RFX1 RGMA RGS3 RHOD RICTOR RIF1 RILP RIMS2 RIOK2 RIPK2 RLIG1 RLIM RMC1 RMND1 RMP64 RND2 RNF111 RNF138 RNF144A RNF146 RNF166 RNF20 RNF217 RNF38 RNF6 RNF8 RNFT2 RNGTT ROBO1 ROBO2 ROCK1 RORA RP2 RPL17-C18orf32 RPL27A RPL29 RPL31 RPL35 RPLP1 RPN1 RPS14 RPS15A RPS24 RPS27L RPS4X RPS6KA3 RPS6KC1 RRAGB RRP15 RSRP1 RSU1 RTN4R RTTN RUFY2 RUVBL1 RXRG RYR1 S100A10 SAAL1 SACS SALL3 SAMHD1 SAMM50 SAMTOR SAR1B SASH1 SATB1 SAXO6 SC5D SCAF11 SCAF4 SCAF8 SCAMP3 SCAMP4 SCAP SCARA3 SCFD1 SCG5 SCGB3A2 SCMH1 SCN7A SCNN1A SCOC SCPEP1 SCRN3 SCYL3 SDC3 SDC4 SDHAF3 SDK1 SEC11C SEC23A SEC23IP SECISBP2 SEL1L SELENOK SEMA3E SEMA3G SEMA6D SENP2 SENP6 SEPTIN10 SEPTIN3 SEPTIN5 SEPTIN9 SERAC1 SERINC1 SESN2 SETD5 SETD7 SETD9 SETMAR SETX SF3B1 SF3B5 SFPQ SFXN2 SFXN4 SGO1 SGTB SH2B3 SH3BGR SH3BP4 SH3GLB1 SHD SHF SHISA9 SIAE SIK2 SIPA1L3 SKIC8 SLAIN1 SLC16A9 SLC19A1 SLC19A2 SLC1A1 SLC24A3 SLC25A26 SLC25A36 SLC25A4 SLC25A46 SLC27A6 SLC2A12 SLC2A4 SLC30A5 SLC30A7 SLC35D2 SLC35F1 SLC36A4 SLC37A4 SLC38A10 SLC38A4 SLC39A10 SLC40A1 SLC46A3 SLC4A3 SLC4A8 SLC52A3 SLC60A2 SLC66A1 SLC66A3 SLC6A15 SLC71A2 SLC8A1 SLC9A6 SLX4IP SMAD2 SMARCA2 SMC2 SMC5 SMCHD1 SMG6 SMIM20 SMN1 SMNDC1 SMO SMS SMU1 SMYD2 SMYD3 SNAI1 SNAPC2 SNCG SND1 SNRPE SNTB1 SNX14 SNX18 SNX19 SNX6 SNX7 SORCS1 SORL1 SORT1 SOS2 SOX2 SOX5 SP4 SP8 SPAG9 SPATA6 SPCS3 SPECC1L SPEG SPIDR SPIN2B SPIN4 SPINDOC SPOCK3 SPRED2 SPRY2 SPRYD3 SPRYD7 SPSB1 SQSTM1 SREK1 SREK1IP1 SRI SRM SRP72 SRSF11 SRSF6 SSR1 SSR3 ST14 ST3GAL1 ST7 STAMBP STARD4 STAU2 STIL STK24 STK32A STK39 STK4 STMN2 STOML1 STX12 STX1A STX2 STXBP3 STXBP6 SUCLA2 SUCLG1 SUDS3 SUGCT SULF1 SULF2 SUN2 SUPT20H SUSD1 SUZ12 SYCE1L SYNGR1 SYNJ2BP-COX16 SYNPO2 SYPL1 TACC1 TADA1 TAF1B TAF4 TAF5L TAF9B TAMM41 TANC2 TANGO6 TANK TARS1 TASOR TBC1D22A TBC1D32 TBCEL TBK1 TBL1XR1 TBX3 TCEAL8 TCTN3 TDP1 TDRD3 TECRL TEFM TERF2 TES TET2 TEX9 TFAM TFB1M TFB2M TFDP2 TFEB TFPI THAP5 THOC2 THUMPD2 THY1 TIGD2 TIMCC TIMM21 TIMM23 TIPIN TIPRL TK1 TLE1 TLK2 TLN1 TLNRD1 TM4SF4 TMBIM6 TMCC1 TMEM117 TMEM126A TMEM135 TMEM144 TMEM165 TMEM177 TMEM184C TMEM192 TMEM200C TMEM216 TMEM242 TMEM243 TMEM47 TMEM51 TMEM64 TMEM9 TMTC2 TMX1 TNFRSF10C TNPO2 TNRC6B TNS3 TOP1MT TOP2B TOPBP1 TOR1AIP1 TOR1B TOR3A TPCN1 TPD52 TPD52L1 TRIM2 TRIM32 TRIM33 TRIM55 TRIP12 TRO TROAP TRPS1 TRPV4 TRUB1 TSC22D1 TSGA10 TSKU TSLIG2 TSLIG3A TSLIG3B TSN TSPAN11 TSPAN12 TSPAN17 TSPAN2 TSPAN3 TSPAN7 TSPYL4 TTC1 TTC12 TTC17 TTC23 TTC3 TTC39A TTC39B TTC7B TTC8 TTLL3 TTLL4 TUB TUBE1 TUBG1 TUBGCP3 TUBGCP4 TUSC3 TUT7 TXLNG TXNDC11 TYW5 U2SURP UBA3 UBASH3B UBE2J1 UBE3A UBE3B UBL3 UBLCP1 UBR3 UCHL1 UCK1 UCK2 UGGT2 UGT8 ULK2 UMPS UNC5D UPF2 UQCC1 UQCC2 UQCRHL USP1 USP13 USP15 USP25 USP28 USP31 USP38 USP39 USP44 USP47 USP6NL USPL1 UTP23 UXS1 VAMP3 VAPA VDAC1 VDAC2 VDAC3 VIRMA VMP1 VPS13A VPS13C VPS26A VPS29 VPS33A VPS35L VPS54 VPS8 VRK2 VTA1 VTI1A VWF WAC WDFY1 WDR1 WDR13 WDR19 WDR3 WDR35 WDR36 WDR41 WDR5 WDR53 WDR7 WDR70 WDR72 WDR76 WEE1 WFS1 WIPI2 WNT2 WNT5A WTIP WWC1 WWOX WWP2 XPNPEP1 XPO6 XRCC5 XRN1 XXYLT1 XYLT2 YAP1 YARS2 YIPF2 YIPF6 YPEL1 YPEL5 YTHDC2 YTHDF3 YY1 ZAP70 ZBTB10 ZBTB22 ZBTB24 ZBTB34 ZBTB38 ZC3H12C ZC3H14 ZC3H15 ZC4H2 ZCCHC10 ZCCHC9 ZDHHC22 ZFP64 ZFP91 ZFYVE16 ZFYVE26 ZKSCAN2 ZMAT3 ZNF124 ZNF133 ZNF185 ZNF219 ZNF273 ZNF317 ZNF32 ZNF322 ZNF326 ZNF331 ZNF334 ZNF354C ZNF394 ZNF398 ZNF404 ZNF429 ZNF43 ZNF430 ZNF445 ZNF510 ZNF518B ZNF532 ZNF557 ZNF595 ZNF600 ZNF608 ZNF621 ZNF623 ZNF627 ZNF664 ZNF677 ZNF678 ZNF682 ZNF687 ZNF770 ZNF827 ZNF875 ZNG1E ZNHIT6 ZNRF3 ZRANB1 ZSCAN10 ZSCAN23 ZSWIM7 ZWINT ZXDC ZZZ3

Column: 41467_2019_9483_MOESM4_ESM.xlsx-Figure_3D-gene
Caption: Omnibus accession number GSE106690. Source data for gel images is provided in Supplementary Fig. **11**  Source Data
Genes (1798): AACS AADAT AAR2 AARS1 AASS ABCC4 ABCD1 ABCD3 ABL1 ABR ABRA ACACB ACADSB ACBD6 ACHE ACO1 ACO2 ACP6 ACTA2 ACTN1 ACTN2 ACTR2 ACTR3B ADAMTS1 ADAMTS10 ADAMTS20 ADAMTS3 ADAR ADD2 ADGRA2 ADGRA3 ADGRL2 ADGRL3 ADGRV1 ADK AEBP2 AFG2A AFG3L2 AGA AGAP3 AGGF1 AGO1 AGO2 AHI1 AHNAK2 AHSG AIMP1 AK2 AK3 AKAP11 AKAP6 AKAP7 AKNA AKR1E2 AKTIP ALCAM ALDH4A1 ALDOC ALG10 ALG10B ALG2 ALG8 ALS2 AMMECR1 AMOT AMPD3 ANAPC1 ANAPC4 ANGEL1 ANK3 ANKRA2 ANKRD1 ANKRD17 ANKRD26 ANKRD27 ANKRD46 ANO10 ANO6 ANTXR1 ANXA1 AP1AR AP1M1 AP3B1 APAF1 APBB1 APBB2 APMAP APOB APPL2 ARB2A ARF1 ARFGEF1 ARFIP1 ARHGAP1 ARHGAP18 ARHGAP21 ARHGAP23 ARHGAP24 ARHGAP26 ARHGAP32 ARHGAP42 ARHGAP8 ARHGEF12 ARHGEF3 ARID3B ARID4A ARK2N ARL1 ARL14EP ARL15 ARL4A ARL4C ARL5B ARL6IP6 ARRDC3 ARRDC4 ART5 ASAH1 ASAP1 ASAP2 ASB7 ASPG ASPH ASS1 ASXL2 ASXL3 ATAD2B ATF1 ATF6 ATF7IP ATG4A ATG4C ATG5 ATG7 ATL2 ATP11B ATP6V0E1 ATP6V1A ATP6V1B2 ATP6V1C1 ATP8A1 ATP8A2 ATP9A ATRNL1 ATXN3 ATXN7 ATXN7L1 ATXN7L3B AUTS2 BAG3 BAHD1 BAIAP2 BANP BASP1 BAZ2A BBS4 BBS7 BBS9 BCAS3 BCAS4 BCKDHB BCL10 BCL6 BCR BDH2 BEND3 BICD2 BIRC2 BLOC1S6 BMF BMPER BMS1 BNIP2 BNIP3L BOD1 BORCS5 BPNT2 BRCA2 BRD7 BRI3 BRINP1 BRINP2 BRMS1L BRWD3 BST2 BTAF1 BTBD10 BTD BTG3 BTRC BUD13 BZW2 C11orf58 C12orf75 C12orf76 C19orf12 C1orf105 C1orf174 C6orf89 C8orf33 C8orf82 C9orf72 CA5B CABYR CACNA2D1 CACNB2 CACNB3 CACTIN CADM2 CAMK2D CAMKK2 CAMSAP1 CAND1 CAPN13 CAPN2 CASP7 CAST CBR4 CBX2 CCDC112 CCDC169 CCDC174 CCDC59 CCDC88C CCDC93 CCNG2 CCNH CCNJ CCNK CCNL1 CCSER2 CD2AP CD82 CD83 CDC23 CDC26 CDC42 CDC42BPB CDC42EP4 CDC50A CDC7 CDC73 CDCA2 CDCA7 CDCA7L CDH11 CDH2 CDH8 CDK1 CDK13 CDK2AP1 CDK5R1 CDK5RAP1 CDK5RAP2 CDKAL1 CDPF1 CDS1 CDS2 CEMIP2 CENPC CENPF CENPN CEP135 CEP162 CEP192 CEP57 CEP57L1 CEP63 CEP97 CGGBP1 CGNL1 CHAF1B CHD1L CHD6 CHD7 CHD9 CHMP4C CHN1 CHN2 CHORDC1 CHRM3 CHST12 CIART CIBAR1 CINP CIT CIZ1 CLCN4 CLDN10 CLDN12 CLDN23 CLDND1 CLEC16A CLIC4 CLIP2 CLK4 CLMB CLN3 CLNS1A CLPB CMAS CMTM6 CMTM8 CNEP1R1 CNIH3 CNKSR3 CNN3 CNOT7 CNP CNTLN CNTN4 CNTN5 CNTNAP2 COA5 COBL COL11A1 COL14A1 COL1A2 COL22A1 COL4A1 COL6A1 COL7A1 COL9A1 COLGALT2 COMMD1 COMMD10 COMMD7 COP1 COPS8 COQ3 CORO6 COX11 COX14 COX7A1 COX7A2L COXFA4L2 CPNE2 CPNE3 CPS1 CRBN CRIP2 CRISPLD1 CRY1 CRY2 CRYBG3 CRYL1 CRYZ CSMD1 CSNK1G3 CSNK2A2 CSRNP2 CSTB CSTF2 CTIF CTNND2 CTTN CTTNBP2 CTTNBP2NL CUEDC1 CUL4B CWC22 CXCL12 CXCR4 CYB5D2 CYBRD1 CYFIP2 CYP2J2 DAAM1 DAD1 DAPK1 DBI DCAKD DCDC1 DCLK1 DCLRE1B DCN DCP2 DCPS DCTD DCTN6 DDX1 DDX10 DDX18 DDX25 DDX47 DDX51 DENND2A DEPDC1B DERA DESI2 DGKB DGKD DGKI DHFR DHRS11 DHRS7B DHX34 DHX35 DHX36 DHX9 DIPK1A DIPK2A DISC1 DKK1 DLG1 DLG2 DLG5 DLL3 DLST DMAC1 DMD DMRTA1 DMXL2 DNAAF10 DNAAF2 DNAH14 DNAJB12 DNAJB6 DNAJC1 DNAJC10 DNAJC13 DNAJC18 DNAJC21 DNAJC9 DNMT3A DOCK1 DOCK11 DOK1 DONSON DPP8 DPY19L1 DPYSL2 DPYSL4 DROSHA DSCC1 DSG2 DST DTD1 DTNB DTWD2 DUSP26 DUSP4 DUT DYNC1H1 DYNC1I1 DYNC2H1 DZIP3 E2F7 EBF4 EBNA1BP2 EBPL ECE1 ECPAS ECT2 EDA2R EDEM1 EDEM3 EDIL3 EEF1A1 EEF1E1 EEF2KMT EFNA2 EFNB3 EGF EGFLAM EGLN3 EGR1 EHBP1 EHMT1 EID1 EIF2AK2 EIF3D EIF3J EIF4E3 EIF4ENIF1 EIF5A2 ELAC2 ELAPOR2 ELMO1 ELMOD3 ELOVL4 ELP1 EMB EMC7 EML4 EMP2 EMP3 ENO1 ENOPH1 ENTPD4 ENTREP1 EOLA2 EOMES EPAS1 EPB41L3 EPC1 EPDR1 EPHA6 EPHA7 EPHB2 EPS15L1 ERBB4 ERCC4 ERG28 ERGIC2 ERMP1 ERRFI1 ESCO1 ESD ESRRG ESYT1 ETS1 EVL EXD2 EXO5 EXOC6 EXOC8 EXOSC1 F2RL2 FABP5 FAF2 FAM107B FAM117B FAM133B FAM167A FAM181B FAM185A FAM193B FAM199X FAM43A FAM91A1 FANCC FAR2 FAT3 FBLN2 FBN2 FBXL17 FBXL22 FBXL3 FBXO11 FBXO21 FBXO28 FBXO31 FBXO33 FBXO38 FBXO7 FBXW11 FCHO2 FCHSD1 FDX1 FEM1B FEN1 FERMT1 FGB FGD4 FGF13 FGF19 FGFR1OP2 FGFRL1 FHIT FHOD1 FIGNL1 FKBP4 FKTN FLT1 FN1 FNDC3A FOS FOXO3 FOXP1 FREM1 FRMD4A FRRS1 FYN FZD1 FZD4 GABARAPL1 GADD45A GALC GALE GALNT11 GALNT12 GALNT13 GALNT17 GALNT7 GAP43 GAPVD1 GAREM2 GATB GBE1 GCA GCFC2 GCLC GCLM GCNT2 GDAP1 GDF11 GDI2 GDPD1 GDPD5 GEMIN8 GGA1 GGACT GGT1 GIGYF2 GINM1 GINS1 GJA1 GK GLI2 GLMN GLRX3 GLRX5 GMFB GMPR GMPS GNA12 GNAI1 GNAL GNAS GNB4 GNL1 GNPDA1 GNPDA2 GOLGA5 GOLGA8B GOLIM4 GOLPH3 GON7 GORASP1 GORASP2 GOT1 GOT2 GPBP1 GPC3 GPC6 GPM6B GPR160 GPX3 GREB1L GRIK2 GRIP1 GRPEL2 GSTO2 GTF2A1 GTF2E2 GTF2H2 GTF3A GTF3C1 GXYLT1 GYG1 GYPC H1-10 H1-2 H2BC21 H4C16 HAAO HACE1 HADH HAPLN1 HAPSTR1 HAS2 HAUS7 HBP1 HBS1L HCCS HCN4 HDAC2 HDAC7 HDAC9 HEATR5A HECA HECTD2 HELLS HELQ HERC2 HERC3 HEXB HGSNAT HHAT HIBADH HIC2 HIF1AN HIF3A HINT3 HIPK3 HMCN1 HMGA1 HMGCR HMGN2 HMOX2 HNRNPA3 HNRNPLL HNRNPU HOMER1 HPF1 HPN HPRT1 HSD17B4 HSD17B7 HSD3B7 HSDL2 HSPA4L HSPBAP1 HSPH1 HTR1B HTRA3 IAH1 IBTK ICE1 ID1 IDE IFT22 IFT43 IFT74 IGFBP3 INKA2 INO80D INTS12 INTS2 INTU IPMK IPO11 IPO5 IQGAP2 IQSEC1 IQSEC2 IRAK1BP1 IRS4 IRX1 ISYNA1 ITGA2B ITGAE ITGB1 ITM2A ITSN2 IVNS1ABP JADE1 JAK1 JAZF1 JCAD JKAMP JMJD1C JPH4 KANSL3 KAZN KBTBD8 KCMF1 KCNAB2 KCNH7 KCNIP2 KCNIP4 KCNJ2 KCNN1 KCNN2 KCNV1 KCP KCTD15 KCTD3 KDELR2 KDF1 KDM4C KDR KIAA1217 KIAA1328 KIAA1549 KIDINS220 KIF12 KIF14 KIF20B KIF21A KIF2C KLC1 KLF13 KLHDC10 KLHL14 KLHL4 KLHL8 KLRG2 KPNA4 KRR1 L1TD1 L3MBTL3 LACC1 LAMA2 LANCL2 LAP3 LARGE1 LARP4B LARP7 LBR LCK LCORL LETM1 LHPP LIMD1 LIMK2 LMAN1 LMNA LMO7 LONP2 LRIG2 LRIG3 LRP1B LRP3 LRRC34 LRRC49 LRRC61 LRRC8B LRSAM1 LSM11 LSM3 LSMEM2 LYPD6B LYRM2 MACF1 MACIR MAD2L1 MAF MAFK MAGOH MAN1A2 MAN2C1 MAP3K7 MAP9 MAPK1IP1L MAPK4 MAPRE2 MARVELD1 MAST4 MAT2B MATCAP2 MB21D2 MBOAT1 MCFD2 MCM10 MCM6 MCPH1 MDH1 MDM2 MDM4 MEAF6 MEAK7 MECOM MECR MED17 MED30 MEF2C MEIS2 MEMO1 MEN1 METTL22 MEX3C MFAP3 MFF MFN2 MGAT5 MGST3 MIA3 MICAL2 MICU2 MID1 MINDY3 MINPP1 MIPOL1 MIS18BP1 MITF MKI67 MKRN2 MLH1 MMADHC MMD MMP16 MMP2 MMUT MNT MOBP MOCS1 MOCS2 MORF4L1 MORN2 MOXD1 MPHOSPH6 MPHOSPH8 MPRIP MRPL1 MRPL11 MRPL13 MRPL15 MRPL3 MRPL32 MRPL42 MRPS14 MRPS25 MRPS30 MRPS33 MRPS35 MRS2 MRTFA MSANTD4 MSGN1 MSH2 MSL3 MSRB2 MSRB3 MTAP MTDH MTFR1 MTHFD1L MTMR1 MTRF1 MTRF1L MTRR MVP MYC MYH11 MYL12A MYL2 MYO18B MYO6 MYSM1 N4BP1 NADK2 NAGK NAP1L1 NAP1L3 NARS2 NASP NAT10 NBEAL2 NBPF1 NCBP1 NCOA6 NDC1 NDST2 NDUFA5 NDUFAB1 NDUFAF2 NDUFAF5 NDUFB4 NDUFB9 NDUFV2 NEBL NEDD4 NEIL3 NEK2 NEK4 NENF NES NEURL1B NFATC1 NFKB1 NFU1 NFYB NID1 NINJ1 NIPSNAP3B NIT2 NMT2 NOAZFP NOCT NOLC1 NOP58 NPM1 NPW NPY NR1D2 NR2C1 NR4A1 NR5A2 NRARP NRBF2 NRBP1 NRDE2 NRG1 NRIP1 NRN1 NRXN1 NSG1 NSMAF NSMCE2 NSMCE3 NSMCE4A NSUN4 NTS NUDT12 NUDT7 NUF2 NUMBL NUP214 NUP35 NUP54 NYNRIN OAZ2 OCRL ODF2L ODR4 OGDH OGFOD1 OLFM1 OLFM2 ONECUT1 OPHN1 ORC1 ORC4 ORC5 OSBPL11 OSBPL3 OSBPL7 OSBPL8 OSER1 OSTC OSTF1 OSTM1 OTUD4 OTX1 OVOL2 OXNAD1 PABIR3 PACRGL PACS1 PAFAH2 PAIP1 PALLD PALM2AKAP2 PAMR1 PAPOLA PAPOLG PAQR3 PARD3 PARD6G PARN PARP1 PARP11 PATL1 PBDC1 PBX1 PCDH10 PCDH11X PCDH17 PCDH18 PCDH7 PCDH8 PCED1B PCIF1 PCMTD1 PCNX1 PCNX2 PCNX3 PDCD2 PDCD6IP PDCL3 PDE4D PDE5A PDGFRA PDLIM1 PDP1 PDS5B PDSS1 PDZRN3 PEBP1 PERP PEX10 PEX14 PFDN1 PFKFB2 PFN2 PGBD5 PGM1 PGM3 PGRMC2 PHACTR1 PHF14 PHF20L1 PHF3 PHGDH PHLDB1 PHTF2 PHYKPL PIBF1 PICK1 PIGA PIGG PIGK PIK3C3 PIK3CD PIK3R1 PIK3R4 PIK3R5 PITPNC1 PITRM1 PITX2 PJA2 PKD2 PKM PKNOX1 PLAAT1 PLAG1 PLAT PLCG2 PLCL2 PLCXD1 PLD1 PLEKHA8 PLEKHB2 PLEKHG4B PLEKHG5 PLPP2 PLPPR4 PLS1 PLXDC2 PLXNA1 PMAIP1 PMP22 PNPLA4 PNPT1 POC1B POC5 PODXL PODXL2 POLE4 POLH POLI POLQ POLR1E POLR1F POLR2B POLR2L POLR2M POLR3B POP1 POSTN POT1 POU3F1 PPA1 PPCDC PPDPF PPFIA1 PPFIA4 PPIB PPID PPIL3 PPM1H PPM1K PPP1R12C PPP1R17 PPP1R3A PPP2R2D PPP2R3A PPP4R1 PPP4R4 PPP6R3 PPT1 PRDM11 PRDM14 PRDM2 PRDX4 PREP PREX1 PRICKLE1 PRIMPOL PRKAG2 PRKAR1A PRKCD PRKCE PRKCH PRKD1 PRKDC PRMT2 PRMT3 PRMT7 PROS1 PROSER1 PRPF18 PRPSAP1 PRRC1 PRRC2C PRRG1 PRRT4 PRSS35 PSAT1 PSD3 PSEN1 PSEN2 PSMA1 PSMB7 PSMG1 PSMG2 PSMG4 PTCD2 PTDSS1 PTPA PTPDC1 PTPN11 PTPN5 PTPRD PTPRF PTPRG PTS PUDP PUM2 PUM3 PWP1 PXDN PXN PYGB PYGL QKI RAB11A RAB11FIP4 RAB14 RAB20 RAB39A RAB3B RAB5IF RABGAP1L RAD23B RAD50 RAI1 RAI14 RALA RALGAPA2 RALYL RANBP2 RANBP9 RAP1GAP RAP2B RAPGEF2 RAPGEF6 RARB RASAL2 RASEF RASGEF1A RASL11B RASSF5 RBBP6 RBFOX3 RBM10 RBM15B RBM19 RBM20 RBM38 RBMXL1 RBX1 RCAN1 RCC1L RCSD1 RDH10 RDH14 RECQL RELL1 RELT REPS2 RETREG1 REV1 RFC3 RFLNB RFX1 RGMA RGS3 RHOD RICTOR RIF1 RILP RIMS2 RIOK2 RIPK2 RLIG1 RLIM RMC1 RMND1 RMP64 RND2 RNF111 RNF138 RNF144A RNF146 RNF166 RNF20 RNF217 RNF38 RNF6 RNF8 RNFT2 RNGTT ROBO1 ROBO2 ROCK1 RORA RP2 RPL17-C18orf32 RPL27A RPL29 RPL31 RPL35 RPLP1 RPN1 RPS14 RPS15A RPS24 RPS27L RPS4X RPS6KA3 RPS6KC1 RRAGB RRP15 RSRP1 RSU1 RTN4R RTTN RUFY2 RUVBL1 RXRG RYR1 S100A10 SAAL1 SACS SALL3 SAMHD1 SAMM50 SAMTOR SAR1B SASH1 SATB1 SAXO6 SC5D SCAF11 SCAF4 SCAF8 SCAMP3 SCAMP4 SCAP SCARA3 SCFD1 SCG5 SCGB3A2 SCMH1 SCN7A SCNN1A SCOC SCPEP1 SCRN3 SCYL3 SDC3 SDC4 SDHAF3 SDK1 SEC11C SEC23A SEC23IP SECISBP2 SEL1L SELENOK SEMA3E SEMA3G SEMA6D SENP2 SENP6 SERAC1 SERINC1 SESN2 SETD5 SETD7 SETD9 SETMAR SETX SF3B1 SF3B5 SFPQ SFXN2 SFXN4 SGO1 SGTB SH2B3 SH3BGR SH3BP4 SH3GLB1 SHD SHF SHISA9 SIAE SIK2 SIPA1L3 SKIC8 SLAIN1 SLC16A9 SLC19A1 SLC19A2 SLC1A1 SLC24A3 SLC25A26 SLC25A36 SLC25A4 SLC25A46 SLC27A6 SLC2A12 SLC2A4 SLC30A5 SLC30A7 SLC35D2 SLC35F1 SLC36A4 SLC37A4 SLC38A10 SLC38A4 SLC39A10 SLC40A1 SLC46A3 SLC4A3 SLC4A8 SLC52A3 SLC60A2 SLC66A1 SLC66A3 SLC6A15 SLC71A2 SLC8A1 SLC9A6 SLX4IP SMAD2 SMARCA2 SMC2 SMC5 SMCHD1 SMG6 SMIM20 SMN1 SMNDC1 SMO SMS SMU1 SMYD2 SMYD3 SNAI1 SNAPC2 SNCG SND1 SNRPE SNTB1 SNX14 SNX18 SNX19 SNX6 SNX7 SORCS1 SORL1 SORT1 SOS2 SOX2 SOX5 SP4 SP8 SPAG9 SPATA6 SPCS3 SPECC1L SPEG SPIDR SPIN2B SPIN4 SPINDOC SPOCK3 SPRED2 SPRY2 SPRYD3 SPRYD7 SPSB1 SQSTM1 SREK1 SREK1IP1 SRI SRM SRP72 SRSF11 SRSF6 SSR1 SSR3 ST14 ST3GAL1 ST7 STAMBP STARD4 STAU2 STIL STK24 STK32A STK39 STK4 STMN2 STOML1 STX12 STX1A STX2 STXBP3 STXBP6 SUCLA2 SUCLG1 SUDS3 SUGCT SULF1 SULF2 SUN2 SUPT20H SUSD1 SUZ12 SYCE1L SYNGR1 SYNJ2BP-COX16 SYNPO2 SYPL1 TACC1 TADA1 TAF1B TAF4 TAF5L TAF9B TAMM41 TANC2 TANGO6 TANK TARS1 TASOR TBC1D22A TBC1D32 TBC1D7 TBCEL TBK1 TBL1XR1 TBX3 TCEAL8 TCTN3 TDP1 TDRD3 TECRL TEFM TERF2 TES TET2 TEX9 TFAM TFB1M TFB2M TFDP2 TFEB TFPI THAP5 THOC2 THUMPD2 THY1 TIGD2 TIMCC TIMM21 TIMM23 TIPIN TIPRL TK1 TLE1 TLK2 TLN1 TLNRD1 TM4SF4 TMBIM6 TMCC1 TMEM117 TMEM126A TMEM135 TMEM144 TMEM165 TMEM177 TMEM184C TMEM192 TMEM200C TMEM216 TMEM242 TMEM243 TMEM47 TMEM51 TMEM64 TMEM9 TMTC2 TMX1 TNFRSF10C TNPO2 TNRC6B TNS3 TOP1MT TOP2B TOPBP1 TOR1AIP1 TOR1B TOR3A TPCN1 TPD52 TPD52L1 TRIM2 TRIM32 TRIM33 TRIM55 TRIP12 TRO TROAP TRPS1 TRPV4 TRUB1 TSC22D1 TSGA10 TSKU TSLIG2 TSLIG3A TSLIG3B TSN TSPAN11 TSPAN12 TSPAN17 TSPAN2 TSPAN3 TSPAN7 TSPYL4 TTC1 TTC12 TTC17 TTC23 TTC3 TTC39A TTC39B TTC7B TTC8 TTLL3 TTLL4 TUB TUBE1 TUBG1 TUBGCP3 TUBGCP4 TUSC3 TUT7 TXLNG TXNDC11 TYW5 U2SURP UBA3 UBASH3B UBE2J1 UBE3A UBE3B UBL3 UBLCP1 UBR3 UCHL1 UCK1 UCK2 UGGT2 UGT8 ULK2 UMPS UNC5D UPF2 UQCC1 UQCC2 UQCRHL USP1 USP13 USP15 USP25 USP28 USP31 USP38 USP39 USP44 USP47 USP6NL USPL1 UTP23 UXS1 VAMP3 VAPA VDAC1 VDAC2 VDAC3 VIRMA VMP1 VPS13A VPS13C VPS26A VPS29 VPS33A VPS35L VPS54 VPS8 VRK2 VTA1 VTI1A VWF WAC WDFY1 WDR1 WDR13 WDR19 WDR3 WDR35 WDR36 WDR41 WDR5 WDR53 WDR7 WDR70 WDR72 WDR76 WEE1 WFS1 WIPI2 WNT2 WNT5A WTIP WWC1 WWOX WWP2 XPNPEP1 XPO6 XRCC5 XRN1 XXYLT1 XYLT2 YAP1 YARS2 YIPF2 YIPF6 YPEL1 YPEL5 YTHDC2 YTHDF3 YY1 ZAP70 ZBTB10 ZBTB22 ZBTB24 ZBTB34 ZBTB38 ZC3H12C ZC3H14 ZC3H15 ZC4H2 ZCCHC10 ZCCHC9 ZDHHC22 ZFP64 ZFP91 ZFYVE16 ZFYVE26 ZKSCAN2 ZMAT3 ZNF124 ZNF133 ZNF185 ZNF219 ZNF273 ZNF317 ZNF32 ZNF322 ZNF326 ZNF331 ZNF334 ZNF354C ZNF394 ZNF398 ZNF404 ZNF429 ZNF43 ZNF430 ZNF445 ZNF510 ZNF518B ZNF532 ZNF557 ZNF595 ZNF600 ZNF608 ZNF621 ZNF623 ZNF627 ZNF664 ZNF677 ZNF678 ZNF682 ZNF687 ZNF770 ZNF827 ZNF875 ZNG1E ZNHIT6 ZNRF3 ZRANB1 ZSCAN10 ZSCAN23 ZSWIM7 ZWINT ZXDC ZZZ3
